Paper: PMC9827562 (part 2 of 5)
Gene lists read by software from the paper's tables and supplementary files (Rummagene). Names were converted to human gene symbols, whatever the organism studied; row order is not kept.

Column: EMBR-24-e55345-s013.xlsx-NEAT1-RNA-seq_Differential_Expression_Analysis_Report_Scramble_vs_siNEAT1
Caption: the transcriptome with 1,263 up‐ and 230 downregulated genes (Fig EV3B and C; Dataset **EV5**)  Dataset EV5  Click here for additional data file
Genes (1516): FRY YAE1 CELF3 REST VCAN KRT17 ID3 SYT16 AKR1C2 PTGFR FDFT1 PRSS8 NME5 PHACTR2 POLH S100A16 ZSCAN20 SFR1 ABI3BP LIMCH1 SNAI1 TUB GXYLT1 CCPG1 ZDBF2 DNAAF10 TRIM10 GABRA5 RECK LDLR TNFRSF12A DCHS1 MAN2A1 BTG4 SNORC NUTM2D CYP4X1 PLAG1 CHRNB4 WWC3 DSC2 NMUR2 FLNA ADAM22 MRPL1 MDH1B PCNX1 GAS7 ZBBX NGFR KPNA5 ARHGAP45 RNF169 LRP1 MYADM SLPI PURB SH3BGR LRG1 ACBD5 CDKN1C SYT1 ISL1 ATXN1L CSPG4 LSM3 ACER2 LRRCC1 ANKRD18B TGM2 RRAGD CRACD ZFP69B GIPR WFIKKN1 PIM1 TNFRSF10A HAND1 SV2C IFIT3 TMEM121B OLFM1 P2RY2 TCEAL7 SEC14L1 CSRNP1 TMEM245 P2RX2 LRRC46 PLXND1 SEMA3C ANKRD50 CLIC5 TNFSF9 TJP3 SYT2 TFPI TAC1 NDRG1 KHNYN KANK4 ZNF93 GDF15 COL18A1 TMED4 EDIL3 PEX12 ZNF738 DEMA1 SOX11 ZBTB8B GDF9 HSPA1B EXPH5 KCNH4 PGAM2 ZNF18 COL19A1 MTERF3 BRCC3 ZBTB39 DECR1 SPARCL1 DRAXIN KREMEN2 POU2F2 PDIA2 ATP5MC1 ZNF888 FNDC5 B3GNT7 MC1R VEGFC DRC9 FBLL1 AGAP9 TLR6 H1-4 TRMT1 IL32 SLC5A3 PSMC5 ARHGEF37 MRPS18C GNRH2 BMERB1 PSMD6 HSPBP1 KRT13 ITGAM SAMD15 FAM131B CREB3L1 MFAP3 FBLN1 PLPP2 OTUD1 COL4A1 HEXIM2 VGF RIPK1 SPHK1 TRANK1 IGLON5 ZNF233 KLF12 CHST9 DUSP1 RLIM SLC3A1 SACS NAT1 OPRD1 TEFM NCBP2AS2 RAPGEF5 TSACC KIT B3GALT1 LOC102723996 GFOD1 ARMH4 TSPAN2 TEF NOL4L YBX2 POM121L2 MICA SFRP5 ADAMTS3 HMGCS1 ALPG EDA HSPA1L PLPPR4 AKR7L KCNA3 CCM2L ADAMTSL4 C1QL4 ZNF559-ZNF177 SAMD8 C16orf89 PLAGL1 APOD RRS1 IRAK3 PEAK1 DUSP6 LXN TNFSF12 COX20 ALDOC ZNF121 PLEKHG5 ALPP ZNF573 TMEM158 FOXD4 GRIN2B PANX1 ANKRD1 GABRQ PLSCR4 TENM1 GAP43 FAM209A PPP1R18 TMEM45B PBDC1 PITPNM1 AKR1C3 OLFML2B EPDR1 AGBL2 MCTP1 PRRT1 EHBP1L1 NT5E C1orf162 IGSF21 SLC2A14 NEFH OTOG MICB IGSF8 MUC16 KLF8 BTK PEX39 LARGE2 VWA7 SULT2B1 EIF3A KCNJ8 PYGM ITGA1 GDAP1 ART5 CD8A CTNS SCNN1D C1GALT1 ICAM5 NCMAP SLC16A5 SOX5 ANGPTL4 CRABP2 ALPL C1orf56 GAS2L1 CCDC121 ADAMTS4 ADCY1 COL4A4 CKMT2 ZNF785 ZNF502 CD34 UPRT SCARA5 TNFRSF9 LYRM1 PPP1R12B DNAJB9 SIPA1 TRPM2 TGOLN2 ARHGAP8 NRIP3 NDUFAF1 MYCBPAP P2RY1 DACT3 OXER1 CREBRF MGAT3 SARDH LRRC66 SLN PCDHGA9 LAMA1 GLDN TRMT61A COBL BCAS2 SC5D HR OLIG1 UHMK1 OLFML3 GIPC3 GCOM1 NPR2 CTSO GLIS1 BABAM2 SHFL KCTD5 FST ABHD2 SYTL5 CHRDL1 ANG RNF217 ENTPD2 LCOR S1PR5 BECN1 IRX6 CCNP PRSS35 UPK1B TMEM186 CLCNKA ZXDA FKBP9 GJC1 ADI1 GOLGA7B ZNF287 HOXA13 GRIN2D NPNT VMA12 LGR5 PTGER2 LRRC37A MAGEF1 PREX1 IDS KCNN3 TTC24 PGR FGFBP3 FREM2 ABCA1 MACROD2 RRP15 PPP2R2B ZSCAN23 PBXIP1 KIF9 NT5C1A HSPA2 SMKR1 EPS8L2 SLC7A3 RGL1 PPP1R15B TMEM35A BSN CYP4F22 LIN28B CRAT PIH1D2 FRK MAP1LC3C MMP24 CCDC160 MRPL34 DKK3 LBHD1 LRP12 MT1X GALNTL6 LOXL2 ABCB9 NUDT7 BCHE RPRML GABRD ACP3 FARSA WNT6 TLL1 PROX1 HOXC9 C6orf163 PLPPR1 POSTN DHRS9 IGFBPL1 FAM120C ZNF839 TRAPPC5 CFAP96 S100A1 VGLL2 HLA-DRA SCUBE3 RAB42 CHODL CACNA1H RORA LMBR1L SARM1 GALNT13 CHGA HAS2 KLHL15 GADD45G PCDH18 TOMM40 GPC3 IER3 LURAP1L SNX33 ZNF264 PLXDC2 LAMA2 ALOX5 A4GALT RASSF6 CTHRC1 GPD1 SLC38A7 MATR3 SCX GPR101 SULT1C2 ITGA6 RDH16 ZGLP1 SLC35D2 H2AC11 TSPAN8 RNF145 UCN ZBTB37 KATNAL1 MAPK4 ITGB1BP2 SSTR1 TUSC1 SCUBE2 PTPRZ1 ZBTB4 EPHB6 ITGB8 C20orf204 CLCN4 DOK3 ALDH1L2 ST6GALNAC2 H2BC4 PARM1 DPH2 RASA4B HLA-DOA DENND2A C3orf62 FGF12 CAPN6 SYNE3 HYCC2 ZNF43 TBCE RNF152 PFN1 CHGB EMILIN1 PDLIM4 FGF23 SHISA2 TUBB3 HBQ1 HOXD11 ENTPD3 COL9A3 OGFOD1 ST3GAL3 AGER AGO1 EMILIN2 HS3ST6 MAT1A DCHS2 PCDHA10 ZNF239 PSMB9 NUP35 PRTG UNC13A FAT4 SLC35D3 LACTB2 CCDC134 GPRIN3 ITIH5 KDM4D SNCG MID1IP1 CYGB GOLGA8A CETN2 COLEC10 SEMA3E MYRF FN1 RPA3 LOC122513141 TSPO SCUBE1 LIAT1 DRC2 LGALS1 ENPP5 RFPL4AL1 PTPRB PCDHAC2 LOC102724200 NCOA5 LAMB3 ESYT3 WRAP53 LOXL4 DDX19B LCK TCP11L1 HMGCS2 MRPL40 FAM53A PLCD4 METTL24 RPS27L CSNK2A3 KCNC1 ELFN1 DEF6 NSD1 MKNK2 PLA2R1 SFT2D3 MTG1 GNB3 MEGF10 GNS H2BC18 IDI1 AP1M2 LRRTM2 FEZF2 LTB4R2 MTUS2 FBRSL1 SCRN1 NEFL SLITRK3 ZDHHC11 CCDC92B MIB1 GPSM2 SIRT4 H2BC5 RAB26 NYAP1 GDNF LAMP3 SLC29A4 BRD2 ERLIN1 PARP10 CPXM1 PAK1IP1 GRAMD2A RBM15 HTR3B CRYGS GRID2IP MAFF SLC27A1 IRF6 MASP1 CILP RASGRP2 AKAP9 SEMA4G EVPL EGFL8 RIMBP3 SOCS3 TRPV1 ATP8A1 CCDC141 SLC44A2 ALOX15 IRF7 TAS2R31 ABLIM3 CA9 C2CD2 SLC40A1 SWSAP1 CCSER2 RGS9BP LUZP1 PLCE1 ITGAV CAPN8 GLI3 GREM1 C2CD4A LY6K NDUFB3 ZNF221 P2RX5 PRSS23 GOLGA8R OXTR CACNA1G TACR3 ANKDD1A GPM6A HSPB6 PPP1R1B CYP46A1 PLEKHB2 CRYAB HGF MBD3 CBL HS6ST3 TP53I3 ZAP70 ZNF169 BCAM DUSP19 LYSET MTMR11 TSEN2 ELAPOR2 ZNF213 ELF3 ESR2 HSPG2 MYD88 CYP1B1 CDC42EP5 CLDN19 DNAJC19 GCNT4 PLEKHO2 NAP1L3 EPHA1 LRP1B CCL5 LIMS2 TXNDC5 IL18 C12orf60 PIERCE1 FAM50B CPLX2 KLF6 MAPK15 RBM24 ZBTB5 APOBEC3H NXPH3 MMP11 RRP9 PCDHB2 CLCNKB IFITM1 PPARA ZNF429 H2BC21 XIAP FBXO4 CHP2 AKT3 TIPE1 DDX28 GALNT5 HMCN1 GUCY1A1 STOX2 LYPD3 CFAP53 LPL FIBIN ACTA1 ZNF157 SCARB2 MTLN ITPR1 WASHC3 IL12A ISM2 CILP2 ARL4C SHROOM2 GNAZ GPR137C PRKAR1B SP1 SCGB2B2 TTYH1 DDTL ARHGAP42 GGT1 PTPRF TRAM1L1 BTF3L4 LNP1 DYNLT2 HCN2 RUNDC3A EPHA5 RHBG LYSMD1 TIMMDC1 ERV3-1 CASS4 INHBE TNXB LSAMP SAT1 MYH14 CPT1A MPV17L2 CARMIL3 PCDH17 ADGRF5 SLC4A10 COPZ2 CTSS YPEL2 ZNF594 BIK SOX6 RGMA SCG3 SCNN1A SECISBP2L COL6A2 KDR HDAC9 DUSP7 INHBA COL5A2 APOE SRPX TBC1D8B PSMB8 HTR7 ERFL ACTR10 IQCN BOLA3 PFAS PHACTR3 CLVS2 CALML6 CFAP210 BCL3 CSGALNACT1 PANK3 SRGN ZCWPW1 SYDE2 AMER2 FAM110C DND1 DUSP4 VAT1L FADS2 RYR1 CNNM2 GPRC5A LRRC51 FBN2 CD274 RASSF2 LAMC2 CCDC126 GPR161 TGFBR3 PRKAB2 HSD17B14 SPINT1 IRS4 PHTF2 ADAMTS16 ZNF367 BMP3 AKAP3 MYORG ZKSCAN1 COL6A6 DHRS2 AKR1C1 RUVBL1 SGF29 ARID3B ARID3A SNAI3 TMEM229A THSD4 FIGN SYP H2BC11 CYP4F3 SERPINF1 GPR50 NID1 C19orf18 ESPN CLIP1 GK ZNF700 FIGNL2 TSPAN4 ZNG1F SRRM5 ADCK1 RNF38 WAS KIF19 GSN STAC3 LIPT1 FAIM JPH2 LVRN ZNF10 DYNC2LI1 CA8 CCDC78 ASH1L RPL26L1 HLA-DRB5 KLHDC8B KRCC1 RPL17 ERBB3 ZBTB41 PAMR1 MFAP4 HIP1 BCL9L HEPHL1 THAP8 ADAM33 PRRX1 KLHL30 PRAME KCNJ3 GGT5 LRP6 DDX60L TMEM198 PLIN2 ANXA1 BMP8A IFI44L THBS4 PGM2L1 CHAC2 RNF182 ACOXL GDPGP1 MELTF TGFB2 ZBTB16 NIBAN1 GSTM2 LRFN2 ANKRD12 FBN3 KIF21B SLC25A43 CLTRN TRIL LONRF3 ACAT2 SNX15 UTP20 BEX1 ZNF688 CD1D WNT2B EMID1 YPEL1 DDIT4L ATP1B2 FAM184B PPL CKMT1B FABP5 CLHC1 PDCL3 CCDC68 ZNF630 H4C9 COL4A2 EID2 SHANK1 PDZD7 KREMEN1 FUS ESRRB OR51E2 SOX30 ADAMTS7 LIPT2 SGSM1 PSMA3 CECR2 GAB2 COL24A1 AZIN2 CDYL2 LMO7 TIGD3 ERAP2 MRPL47 USP49 INSIG1 PLEKHG6 PARP3 NOXRED1 NECTIN3 TCF24 PGAP1 TRPS1 LATS2 COL23A1 C2orf92 IGSF3 BDNF CPT1C CRLF1 B4GALT5 ZNF497 IP6K3 GPNMB SLIRP TRPV4 PTCHD1 CSF1R SLC27A6 ZMAT3 ZNF852 MAP3K9 ADGRF4 TTBK2 FOSB ZNF460 KCNH2 GPR12 KCNC4 POLR2K AHNAK PCP2 WDR18 IDH1 RGS5 DRC7 PCP4L1 HES2 ICAM1 SUSD1 SRRM3 SLC1A2 ITGB4 APBA1 GNAT2 ELAC1 CFAP119 LRRC4B ANO9 RDH12 PLEKHM3 DDAH2 CCDC122 HNRNPM USP2 AP3B2 SETBP1 CAMK2N2 SERPING1 LHX8 IL10RA DPH6 CLU HSPB1 GRID2 PRLR RHBDD1 DDR1 GPR157 PTCH1 DIRAS2 CFI PALM3 WARS1 PGBDF REEP3 LAMC1 CLIP2 CREB3L4 KCNQ1 SEMA3A ITPR3 ZNF276 INSM2 RNF135 RAPGEF2 NBEAL1 MPZ C1QTNF3 CHST3 ZNF547 OLFML2A GPR155 PTK7 LIMK1 MED12L NPIPB5 STMN3 ZNRF2 CAPN12 MYO18A LYST ACTL8 ARID3C LRAT HSPA1A FAM234B CXCL8 GALNT3 CRB1 CLCN5 HLA-F EPPK1 TRIM71 KCNH3 DPYSL4 ELSPBP1 PTAR1 NXPH2 KHDC1 NSDHL PRC1 PRR15L COL3A1 SLC4A4 FGFR4 LRP11 SQLE DSE IL6R BIRC3 CTCFL ATOH7 TRPV6 CDH26 TET2 IL1R1 DNAJC30 SNN PLA2G4C ST6GALNAC4 H1-2 TAF9B SULT2A1 PABPC4L IFI44 CPNE4 LRMDA GLIS3 RAB40A APOBEC3G ATP2A3 NTRK3 NOTUM FBLN2 OTOF SYNC RAB3B PSAP ITGA2B LCMT2 CPT1B SLC16A7 IFI16 PRR19 NPY2R CLDN23 APLF CGNL1 TNC NUFIP2 TTC27 APOBEC3B PSMC4 KLF10 ANKS1B HOXD9 SOX7 RTN4IP1 IFIT2 SEMA3D SLC71A1 ST6GALNAC1 ZNF609 FBXO2 LUM LRRC39 LDB2 SLC38A4 MYOF ZFAND1 CD109 PTPN14 LRRC37A3 GCNA LEFTY2 LRRK2 AVPR1A STAT6 GSG1L LPP GTF3C6 EGR3 C8orf58 SERPINB9 CLDND2 IL11 MIGA1 TCEAL8 ARHGEF10 ADAMTSL1 RASD1 PLAUR POPDC2 MASP2 UPK1A GFY TBC1D30 AMER1 MRPL3 ZFYVE9 VGLL3 CYB5D2 ZNF610 LRP4 ALDH3B1 SREBF1 CXXC4 MYRIP PRKG2 COL6A5 UGCG FASTKD3 SEMA6B ZCCHC12 LDHC OSTN PSD3 LOC122526780 KDM8 FOS CNN1 EGFR RGS6 NKD1 FZD4 DIRAS3 F3 REC8 GOLGA4 COL12A1 PPP1R10 DPP7 DOHH MLKL MAPK8IP2 GRIN2C LAMC3 CYRIA KAT2A TBX20 CCN3 NOS1AP TXNIP ZSCAN5A ADGRG6 PMEL PIGW PLEKHA1 MAN1A1 SCD NEU3 B3GALT9 TCIRG1 KIF17 NEFM KLHDC1 CGA FOXK1 HYAL3 GUCY1A2 NDUFB6 PRR14L KRT75 TRAK2 EIF4A1 EEF1E1 VIL1 ABL2 ARID1B PLCXD1 CNTN1 AKAP5 TJP2 APOL1 JMJD7-PLA2G4B ZHX3 DMD ATRX IKZF2 LPXN FOLR1 PRR22 NACAD C1orf53 ECHDC3 DSTYK CDH1 CNRIP1 PARD3B MESP1 ZNF440 RHOB EDNRB LTB4R RAB32 KLF11 ALDOA GABBR2 THSD7A PLEKHA8 ARL11 FMO4 TATDN1 CFAP221 PCDHGC4 KIRREL1 AMY2B POFUT3 CDH24 CCT6B CATSPERG CFAP44 EMP3 MRM1 HSPB8 RRAS PINX1 TMT1B GLYATL2 TXNDC17 CDC42 SLC12A8 HLA-DQA1 HIC2 FUT4 CENPS GCNT2 NEXMIF EPN3 ARMH1 USH1C ANKIB1 CRIP2 NIPA1 SOX4 MYBPC2 RIPOR2 INHA ANLN JCAD CCN1 JAGN1 TMEM92 PLPPR3 IL18R1 HINT2 NUP37 RAI2 ABCB4 DYRK2 CA3 NPIPA5 GLRX5 ZNF85 PRRT2 SMPD1 NOTCH3 UFSP1 NIM1K ATP2C2 CDKL5 ARHGAP20 DGAT2 PEX11G FOXD4L1 ACTBL2 SYN1 RNF175 RGS17 CNKSR1 NMB RNF180 MMP16 PCK1 ATP8A2 CBX8 CSRNP3 TMEM64 CFAP70 RAX TMEM179 EGFLAM SPIB TREX2 ITGA8 CXCL6 CPAMD8 SEL1L3 MRPL15 ZNF608 PLCXD2 BRWD3 PDE1C ZNF667 LGALS9 MNMIP1 TPRG1L PAK3 CCSER1 MSH5 TOGARAM2 AXL MEOX1 GET4 BST2 NEURL1B CD200 FOXP3 INA LSM11 CDKN1A PPP1R15A DES RGS20 ARC ACVRL1 ATF3 GABRR1 LTBP2 N4BP3 SLC16A12 MFGE8 SLC17A7 SNX13 GOLGA8H IGDCC3 COXFA4L3 BMF BCL11B NPIPB11 SEMA3B CCBE1 ZNF8 TMEM253 YOD1 TMEM145 ZNF79 C7orf25 NEK8 THOC7 OBSCN KIAA1958 NDUFAF8 MARCKSL1 AGRN ATP12A FRMD1 ISM1 TBC1D2B KIF12 TUNAR RNF122 LANCL2 ACVR1C QSOX1 CRB3 TINAGL1 SLC2A4 PTAFR RPUSD2 WNK4 C11orf71 GBP1 ZBTB43 HEG1 BIN1 ST8SIA2 SEMA7A STAB2 REELD1 PTPRR RBFOX3 MYH9 HLA-DOB CEP15 NRBP1 TRPC6 THEMIS2 MTMR3 CCDC86 CCER2 ZC3H4 GPC5 KLHL11 ID1 TMTC2 KLHL41 MARK4 DDC ZNF587 PLAU GON7 DNAJC11 EXOC8 SYNPO2 HSPB9 ITIH3 FLNC MBLAC1 SORCS2 RNASE1 ZNF681 ETFRF1 RAB3IL1 AGTR1 PTPRD IGSF1 SLITRK5 SUN2 INPP4B FAM178B HESX1 ZIC1 EBLN2 MRC2 REL COLQ PSME3 GADD45B HECW1 CFAP68 ADGRG2 RGS7BP CLOCK CCDC177 ABCF2 RIMS3 EEFSEC AGR2 KLC3 FHIP1A PDGFRA RBM45 ZNF600 GLIPR1 GPR63 TCTA MIX23 DICER1 SLC7A11 ZNF526 RFPL4A ST3GAL1 ZNF19 FGFRL1 ENTPD1 NES RAB37 SETMAR CAPN13

Column: EMBR-24-e55345-s013.xlsx-NEAT1-Unnamed_1
Caption: the transcriptome with 1,263 up‐ and 230 downregulated genes (Fig EV3B and C; Dataset **EV5**)  Dataset EV5  Click here for additional data file
Genes (1526): ANKDD1A SMPD1 SCNN1D QSOX1 ZNF608 ZC3H4 DNAAF10 CXCL8 GRID2IP H2BC11 LGALS1 CHST9 PHACTR3 C8orf58 GPR137C HS3ST6 PRRT2 CYP46A1 UFSP1 PTPRZ1 APOL1 CFAP68 WRAP53 GABRQ ZNF233 CENPS ZNF367 SEMA3C ZGLP1 ESPN DNAJC11 PCK1 KPNA5 SRPX PFAS INSIG1 CFAP221 METTL24 PLEKHG5 SHISA2 HSPA1B ZCWPW1 YBX2 SOX6 CCL5 IGFBPL1 COLEC10 IFI16 MPZ TRMT61A FREM2 SIRT4 PLEKHA8 ANLN IL11 BCL3 CSGALNACT1 IFI44L CPNE4 CFAP53 SERPING1 BST2 LRRC37A3 NBEAL1 PBXIP1 ZBTB37 FST TTC24 PRR15L SEMA3B FBRSL1 CREB3L4 STOX2 OGFOD1 SOX7 ADAMTS4 KCNH2 CFAP210 PPP2R2B TXNDC17 SYN1 NMB ZBTB16 LACTB2 IDS GOLGA8A MYO18A PITPNM1 RAB32 KAT2A EHBP1L1 RBM15 FAM234B MYRIP IL6R TSPAN2 ID3 ARMH4 PRSS35 MRPL40 CYP1B1 RBM24 GK DEF6 CBL IGSF21 DRC9 ARID3B FAIM C1orf56 PCDHGC4 PIM1 BEX1 SLIRP KCNH3 CECR2 SHFL DOHH CREBRF FAT4 HES2 ZXDA LSM3 SUSD1 GIPR PPP1R15B MTERF3 EGFL8 NRBP1 FGFRL1 TCTA PSMB8 SORCS2 TRPV1 GNRH2 ST6GALNAC4 ATP2A3 ALDOA MCTP1 KLF12 SLC2A14 USP2 LRAT TBC1D30 PCDHB2 ALDOC PDE1C CHAC2 CKMT1B ADAMTSL1 ZNF19 RTN4IP1 NAT1 KLHL30 CDC42 GCNT4 RAPGEF2 ABCB4 CRLF1 GLRX5 ELFN1 PGAM2 POM121L2 DHRS2 CCDC122 F3 ZSCAN23 HTR3B DICER1 TSPAN4 HSD17B14 ZNF888 SACS ZNF18 SYNC GET4 TACR3 PSME3 H2BC5 NYAP1 MC1R ADAM33 EGFLAM ALPL VGF RNF217 AGAP9 NKD1 LRP12 PRC1 GPRIN3 CACNA1G LCMT2 ADI1 NIPA1 ZIC1 PRSS8 ZDBF2 ITPR3 AGBL2 KCNQ1 RGS20 ACBD5 ACER2 COLQ TRMT1 NID1 TATDN1 PLCXD2 ZBTB5 PLCE1 IGSF8 TSPAN8 COPZ2 CAPN6 CBX8 GNB3 PPL KHDC1 FABP5 GPR161 PABPC4L MUC16 CAPN12 DHRS9 PYGM KLF8 TNC RFPL4AL1 ITGB1BP2 SNX13 RBM45 RAB42 SYNE3 FAM110C CYP4F3 TIPE1 NPY2R ACAT2 PTPRB ZBTB8B SGF29 IDI1 ACTL8 TPRG1L LRRK2 ZCCHC12 MAGEF1 ZNF43 C11orf71 LYST GNAT2 CRB1 PCDHGA9 IFI44 TMEM158 GLIS3 ELSPBP1 ISM1 ZNF85 VCAN GPC5 TAC1 MAPK15 MFAP3 PEX39 NUTM2D MT-CYB ARHGEF10 THEMIS2 CNKSR1 NDUFB6 LRFN2 GCNA ACTA1 LRP11 FAM131B SV2C ANG DSC2 PCDH17 IL1R1 C1orf53 DUSP6 HOXD9 CLDND2 COL9A3 NEU3 LBHD1 HR TRIM10 SHROOM2 ITGAV PTGER2 TINAGL1 VEGFC POLR2K MMP11 CTHRC1 ACTR10 ZNF839 MT-ND4 FAM184B CGA EPHA5 HEPHL1 TRPS1 HEXIM2 SEMA7A CCDC160 SFR1 CYRIA SLC29A4 PANX1 AGO1 S100A1 GDF9 ARID3C RGS17 AGTR1 CRABP2 TMEM145 PEX12 ENTPD2 PIERCE1 S1PR5 CLHC1 KRCC1 LYSET OLIG1 NDUFB3 ANXA1 PPP1R1B NRIP3 PLIN2 MYRF GALNT5 BCL9L JMJD7-PLA2G4B ITIH3 DKK3 MT-ATP8 THOC7 MACROD2 USH1C KLHL15 MEGF10 ZNF594 ITGA8 PARD3B FGF12 SLC2A4 CTCFL DDC NPR2 TMEM245 FIGNL2 SAT1 COL19A1 ALOX5 NOTUM MT-CO1 ACVRL1 GDAP1 PCDHA10 RASSF2 ZSCAN5A RPL17 POPDC2 XIAP RGMA RASSF6 THBS4 APOBEC3G ZNF93 TMEM45B TEFM PDCL3 ZNF239 BMP3 GOLGA7B FMO4 COL4A1 RPA3 PBDC1 ITIH5 PLXDC2 OTOG HIC2 CCDC68 TRPC6 THSD4 KDM4D PTPN14 KREMEN1 AKR1C3 LY6K PLAG1 SNAI1 PPP1R12B MMP24 LRTOMT GAS2L1 ABLIM3 HSPA1A KIF21B ADCK1 PLAGL1 C16orf89 RNF38 ARHGEF37 CPAMD8 KLF6 SC5D BIK ZNF738 GPD1 AP1M2 ERAP2 FBLN2 ABCF2 WAS EMILIN2 RGS5 APOBEC3H ZMAT3 RDH12 DDAH2 GREM1 CXCL6 SYTL5 NGFR DYNC2LI1 ZNF852 LRG1 EMID1 COX20 PTPRR REST FIBIN ADGRG6 ZNF610 CDKN1A CSPG4 UPRT ZNF573 RRP9 CDKL5 NPIPB11 ZNF526 BMERB1 YPEL1 ZBTB43 INPP4B MRM1 TBX20 MARCKSL1 SLN SAMD15 TCF24 VWA7 CLDN23 ITGAM ZNF559-ZNF177 ACTBL2 TMEM64 NES TNXB FBXO2 PRKAR1B MT-ND2 LVRN SLC71A1 ZNF221 LIAT1 ADAMTSL4 KDR CAPN8 C19orf18 LIPT1 SARM1 DEMA1 MYADM IRS4 COL12A1 KIRREL1 ANKRD18B KIF12 KCNC4 LNP1 HSPB9 ERBB3 ELAPOR2 ZNF609 LAMC2 AGRN TUBB3 CAPN13 PPP1R15A KIF17 KRT17 MEOX1 HSPBP1 SLC27A6 REEP3 TTBK2 FKBP9 KDM8 SLC25A43 TJP2 STAC3 CSNK2A3 BCL11B CFAP70 PSMA3 FHIP1A RAB3IL1 CTNS CCDC78 ZNG1F HTR7 MAN1A1 RRAGD CATSPERG HLA-DQA1 CFAP44 SLC40A1 SFRP5 FGFBP3 CLTRN CCDC177 SLC16A7 GPR50 FRMD1 SYT2 TIGD3 CDKN1C ZNF169 LAMA1 WNT6 EPPK1 LRRTM2 PRR19 SNX15 LAMC1 RPL26L1 NPNT SLC27A1 ADAM22 HSPG2 ALPP NEFH LRRC46 TOMM40 PDIA2 SYDE2 NOS1AP PCP2 MT1X SLC3A1 TNFRSF10A PLEKHO2 NEURL1B GAP43 GABRR1 HMCN1 ZNF630 ZNF429 COL4A4 DSTYK ID1 NSD1 PURB TXNDC5 SNAI3 ARHGAP45 PTGFR FADS2 CLVS2 EXOC8 GPSM2 ALDH1L2 EIF3A TMEM229A TRAPPC5 CA3 SYP RYR1 MYBPC2 OXER1 OLFML2B LSAMP TMEM253 LIN28B LRRCC1 MAFF USP49 TBC1D8B ARID1B EEF1E1 PIGW MRPL15 AKR1C2 RNF145 HSPA1L ECHDC3 PARP3 ZNF502 ELAC1 IRAK3 KLC3 NDUFAF1 HECW1 COL4A2 AGR2 AKAP5 EMILIN1 CYP4F22 FLNA TRPV6 PHTF2 EBLN2 UNC13A COL23A1 PRRT1 CETN2 SLPI YAE1 AKAP9 IRF6 FARSA BIRC3 VGLL3 GABBR2 ATP8A1 MRPL3 CCDC141 VAT1L SERPINF1 GPR101 ZNF8 ZBTB39 HCN2 WDR18 FEZF2 POSTN NSDHL FAM53A SLITRK3 PFN1 KCNA3 TGFB2 SGSM1 CCER2 OSTN ADGRG2 SCARA5 FN1 LARGE2 COXFA4L3 PRR14L DSE CD8A ARMH1 CALML6 ABHD2 SSTR1 COL5A2 C2CD4A WASHC3 RIMS3 ZNF157 SYNPO2 C1QTNF3 RPS27L TCEAL7 LMO7 LMBR1L TNFRSF9 HMGCS2 GLDN PTAR1 LAMC3 KREMEN2 CRB3 ATP12A PDGFRA MID1IP1 FRK MTG1 GDPGP1 REELD1 CHRDL1 UPK1B MAT1A CLCN4 TMEM198 GABRD TGFBR3 DDTL C1orf162 TMED4 PAK3 RNF135 PRKAB2 B4GALT5 MT-ND6 ITGA1 LIMS2 C2CD2 UGCG MYH9 GNAZ P2RY1 SCGB2B2 EPN3 SFT2D3 ICAM1 TRAK2 TGOLN2 ITGB8 GPRC5A PRSS23 FUS EXPH5 GNS ZNF460 NECTIN3 LPL RECK SUN2 DPYSL4 ST3GAL1 IL10RA ETFRF1 RAB26 FLNC IGDCC3 PLEKHG6 NME5 SLC38A7 EDNRB RNF182 SP1 FBLN1 GJC1 DDIT4L PEAK1 ALPG AP3B2 LDHC GCNT2 CDYL2 LHX8 LTB4R2 ST3GAL3 EIF4A1 PCP4L1 GSTM2 RAI2 MT-CO2 NEXMIF PLPPR4 LAMP3 SNORC IL18R1 GRIN2C CDH1 GCOM1 CTSO NXPH3 PROX1 PTPRD CSF1R YPEL2 LGALS9 HBQ1 PHACTR2 PTCH1 PGAP1 MSH5 LONRF3 ZNRF2 DUSP19 LSM11 CELF3 MYD88 TXNIP TMEM35A THAP8 PLXND1 B3GALT9 SETMAR GPNMB GAS7 COL6A2 DENND2A TAF9B ABI3BP HINT2 CNTN1 PPP1R18 NPIPB3 CLCN5 GABRA5 REL JCAD FNDC5 IQCN UTP20 DOK3 HOXC9 GDF15 MELTF DPP7 SETBP1 WWC3 GGT5 WFIKKN1 RIPOR2 ZNF440 ADAMTS16 RFPL4A RNF169 DES RLIM GSG1L ELF3 CSRNP3 MAPK8IP2 MTUS2 GOLGA8H IGSF1 ZNF785 SLC44A2 NOTCH3 LRP1 POLH MED12L BMF ARL11 BCAM ISL1 SEMA3A RBFOX3 LYPD3 ZNF667 BTF3L4 RAB40A RIMBP3 DDX60L LRRC4B HS6ST3 SCARB2 LOXL2 HESX1 COL6A5 CLU ZDHHC11 AKR1C1 CYGB MASP1 OBSCN CCN1 CNRIP1 IGLON5 MFAP4 SCX POU2F2 B3GALT1 SLC7A3 RIPK1 PDLIM4 PARM1 APOE PPP1R10 CFAP96 GGT1 NT5E SLITRK5 CFI ZKSCAN1 IFIT3 OXTR ART5 FAM50B ADGRF4 UCN HAS2 LRP1B PSMC4 ANKIB1 MAP3K9 P2RY2 MT-ATP6 STMN3 PALM3 GRIN2D MESP1 CPT1B CEP15 HMGCS1 GSN ATF3 GFOD1 NUDT7 GPR155 POFUT3 LEFTY2 SRRM3 ARHGAP20 ADAMTS3 GPM6A TMT1B HYAL3 LIPT2 LRRC39 AZIN2 GTF3C6 N4BP3 ALOX15 ZNF264 HOXD11 ENTPD3 NIM1K DNAJC19 CHODL SLC35D2 ZNF688 FBLL1 ABCA1 PTCHD1 TUNAR PAK6 ZAP70 ITPR1 HEG1 CRIP2 CKMT2 C20orf204 MT-ND5 RAB37 FOXK1 APLF TCP11L1 MFGE8 SCUBE2 DUSP7 PCDHAC2 SLC17A7 MATR3 LTB4R OLFML2A KATNAL1 C3orf62 RRAS LPXN CDC42EP5 GRIN2B ADAMTS7 ZNF587 RORA SARDH LAMB3 FASTKD3 SHANK1 OTOF NDRG1 BIN1 ANGPTL4 ICAM5 HAND1 SOCS3 FAM120C PTK7 ISM2 DRC2 ACVR1C GRAMD2A PLEKHA1 PRRX1 MRC2 SLC7A11 HSPB6 MYH14 HGF CD109 RPUSD2 ANO9 CCDC86 RAPGEF5 LGR5 NEK8 FOS KLF11 SULT1C2 LRRC66 RAX CHRNB4 SULT2B1 RUVBL1 NPIPB5 INA FBXO4 AHNAK ZNF276 SEMA3E GON7 SOX11 MAP1LC3C AMER1 FOXD4L1 CHST3 PRAME SCUBE1 EDA ZFYVE9 NTRK3 EID2 AMY2B ST8SIA2 PLA2G4C SNCG CA8 SEC14L1 ALDH3B1 STAB2 FOLR1 ATP1B2 H4C9 GALNT13 CYP4X1 A4GALT ANKRD1 CD34 COBL NUP37 CLDN19 C12orf60 ARHGAP8 LIMCH1 TBC1D2B SMKR1 MIB1 SWSAP1 PLAU ENPP5 GLIS1 GPR63 HLA-F SPARCL1 ZNF121 DECR1 MAN2A1 PSD3 ERV3-1 GPC3 PDZD7 ATOH7 CCSER2 RNF175 TMEM186 TNFRSF12A FRY IFIT2 MT-ND1 APBA1 MDH1B TMEM92 SPINT1 BCAS2 P2RX5 GRID2 GADD45G STAT6 CYB5D2 TTC27 RRP15 CNNM2 KIT MICB MYORG H1-4 NOXRED1 C6orf163 PLAUR CRACD GPR12 FZD4 SEMA3D FUT4 FDFT1 ENTPD1 TP53I3 ZFP69B ATXN1L APOBEC3B RDH16 PRLR CCT6B ZBTB41 SPHK1 DYNLT2 SULT2A1 ITGA2B IRF7 CCBE1 CSRNP1 GUCY1A2 MT-ND4L CCDC126 SOX4 ZNF681 EPHA1 CPLX2 PREX1 TRPM2 NUFIP2 GAB2 NT5C1A BRWD3 H2BC18 REC8 ZFAND1 AKR7L PLPPR1 BCHE ADCY1 MIGA1 ZNF600 SNN EPS8L2 CD274 KIF19 INHBA RNF152 MKNK2 GLI3 LYSMD1 CLIP2 CD200 SCG3 SYT16 SEL1L3 ITGB4 CLCNKB MRPS18C KCNC1 DDR1 ITGA6 CDH26 FIGN GOLGA8R HYCC2 AGER KIF9 MBD3 MT-ND3 DCHS1 LRP6 PSMB9 NAP1L3 PMEL DPH2 TNFSF9 LRMDA FOXP3 RNASE1 TSACC DNAJC30 GIPC3 BECN1 MYCBPAP FGF23 NPIPA5 VMA12 SEMA6B RASGRP2 BRD2 IL32 HNRNPM PGBDF MRPL47 CACNA1H AKT3 PIH1D2 HLA-DOB KCNJ8 FOXD4 EPDR1 SIPA1 ESRRB SLC5A3 IDH1 KCNN3 EVPL LRP4 ZNF497 PLPP2 TTYH1 AXL ERFL KCNJ3 SERPINB9 PLA2R1 KLHDC8B CLIC5 COL24A1 INSM2 LUZP1 TEF LAMA2 GPR157 WNK4 RNF122 FAM209A LCK MAPK4 ZBBX LIMK1 RHBDD1 ARL4C VGLL2 MBLAC1 PLCD4 PLPPR3 CRAT CCM2L DYRK2 CAMK2N2 TSEN2 PCDH18 GALNT3 FGFR4 UPK1A ANKRD12 CHGB NACAD NIBAN1 KLHL41 DUSP4 MLKL ZNF547 SLC4A10 PARP10 BOLA3 MTLN PLSCR4 ZSCAN20 LDLR ACOXL VIL1 FBN3 GBP1 ABCB9 LTBP2 PLEKHB2 SOX5 COL3A1 MRPL1 RPRML LRRC37A TUSC1 OLFML3 DUSP1 CA9 CGNL1 EEFSEC FOSB OLFM1 SRRM5 CHGA MICA SRGN IL18 CPT1A APOD ATP8A2 MPV17L2 PSAP S100A16 HIP1 H1-2 FAM178B BMP8A LXN EDIL3 KHNYN THSD7A CCDC134 CARMIL3 IKZF2 CCNP ADGRF5 NEFM ARHGAP42 TRANK1 HSPB8 EGR3 ST6GALNAC1 TRIL COL6A6 KRT13 SLC4A4 TMTC2 CD1D CLIP1 AVPR1A ESR2 SLC1A2 NOL4L TUB SLC16A5 CILP2 WNT2B ANKRD50 CREB3L1 DMD MGAT3 OPRD1 SLC38A4 HDAC9 NCBP2AS2 HLA-DRB5 YOD1 BTK TCIRG1 GLYATL2 JPH2 SCUBE3 PRKG2 ZNF700 NXPH2 LATS2 NEFL OTUD1 TRAM1L1 LYRM1 TFPI INHBE TENM1 CFAP119 GLIPR1 KLHL11 BRCC3 CTSS H2BC4 TGM2 NDUFAF8 MMP16 COL18A1 LANCL2 CNN1 HLA-DRA JAGN1 GFY IFITM1 CLCNKA SLC35D3 ZNF287 RGL1 IL12A ST6GALNAC2 MNMIP1 IGSF3 TSPO PINX1 MTMR11 LPP GUCY1A1 WARS1 LCOR BSN DCHS2 SLC12A8 ZBTB4 DIRAS3 SCNN1A CCN3 TJP3 IER3 PGM2L1 PEX11G CCPG1 RASD1 BTG4 TET2 ATP5MC1 PGR SCRN1 DACT3 CRYGS ASH1L SEMA4G ARID3A NCOA5 AMER2 CASS4 C2orf92 GALNTL6 NUP35 EPHB6 RGS7BP MT-CO3 NMUR2 RUNDC3A PTAFR CCDC121 SH3BGR RNF180 PLEKHM3 DGAT2 SNX33 RRS1 LDB2 ZNF79 AKAP3 RAB3B KLHDC1 ARC SYT1 TMEM121B RHBG BDNF SPIB PLCXD1 H2AC11 TOGARAM2 RHOB IP6K3 DND1 SOX30 EMP3 ZNF10 PSMD6 TLR6 MARK4 P2RX2 FBN2 SREBF1 MRPL34 KIAA1958 DPH6 SECISBP2L OR51E2 CRYAB TAS2R31 ATP2C2 TCEAL8 DDX28 ATRX PAK1IP1 DRAXIN TRIM71 BABAM2 CILP SAMD8 SLC16A12 ZNF213 B3GNT7 DRC7 CHP2 UHMK1 HOXA13 TNFSF12 GADD45B KRT75 MIX23 CXXC4 SCD PANK3 GOLGA4 HSPA2 TREX2 HLA-DOA PRR22 KANK4 ANKS1B ZHX3 RGS9BP PSMC5 CDH24 RGS6 PRTG C1GALT1 ERLIN1 MASP2 CPXM1 CCSER1 RASA4B CPT1C DNAJB9 KLF10 CLOCK KCTD5 PCNX1 DDX19B ABL2 MYOF H2BC21 SQLE LUM TMEM179 DIRAS2 EGFR LURAP1L TLL1 IRX6 TBCE GDNF ACP3 PPARA MTMR3 TIMMDC1 HSPB1 PTPRF INHA TRPV4 C1QL4 NCMAP KCNH4 GXYLT1 LOXL4 PAMR1 ESYT3 C7orf25

Column: EMBR-24-e55345-s010.xlsx-Sheet1-Table_EV1_Plasmids_and_siRNA_catalogs_used_in_the_study
Caption: Dharmacon. The catalog ID of the plasmids and siRNA sequences are provided in Table **EV1**  Table EV1  Click here for additional data file
Genes (5): ARID1B ARID1A SFPQ PSPC1 NONO
